Paper: PMC7723046
Gene lists read by software from the paper's tables and supplementary files (Rummagene). Names were converted to human gene symbols, whatever the organism studied; row order is not kept.

Column: 41598_2020_Article_67045.nxml--RefSeq_genes
Caption: and ENCODE projects, effects on regulatory motifs, expression from eQTL studies, and others. Table **3**  Functional annotations for CRF-associated SNPsGCOM1GMPSCOL18A1PRKCAAACSP1CNTN5RARGPTPRD
Genes (7): GCOM1 COL18A1 PTPRD PRKCA GMPS RARG CNTN5
